Paper: PMC11933708
Gene lists read by software from the paper's tables and supplementary files (Rummagene). Names were converted to human gene symbols, whatever the organism studied; row order is not kept.

Column: 44319_2025_370_MOESM2_ESM.xlsx-20250119_cellchatout-pathway_name
Genes (39): AGRN, APP, CD34, CD86, CDH5, CHDH, CRYGC, CSPG4, EGF, ESAM, F11R, FN1, GRN, IGF1, IL6, KIT, LIFR, MIF, MPZ, NAMPT, NCAM1, OCLN, PECAM1, PROS1, PTN, PTPRC, PTPRM, RNASE2, SELE, SELPLG, SEMA3F, SPP1, THBS1, THY1, TNF, TNFRSF9, TNFSF12, VEGFA, VWF
